Paper: PMC8812265
Source: Rummagene, which extracts columns of genes from supplementary tables. Genes are given as human symbols even where the study used another organism, and not in the table's order.

Column: 13578_2022_743_MOESM3_ESM.xlsx-SE-geneSymbol
Caption: retained intron (RI), 2768 mutually exclusive exons (MXE), 154 alternative 5`splice site (A5SS), and 2**3**  Additional files 3: Table S2. Differential alternative splicing events between the 8-cell stage YBX1 knockdown embryos and the controls
Genes (1384): FNIP1, HIPK3, CD40, PRMT7, RABGGTB, ATOSA, WDR18, NME1, ADIPOR2, PPP2R5E, OGFOD1, DPM1, UBE2D3, WHAMM, C9orf85, AMPH, RFC1, HCCS, RTF2, RFC4, LSM1, GTF2B, CD86, TOMM34, UGP2, ZDHHC20, MED13, RFK, CCNT1, DNAJC27, NASP, TRMT13, POLR2C, PHYH, CSE1L, PCGF1, UBXN2A, CDC73, LRCH3, ADGRL2, MBIP, TMEM208, ARPC5L, VMA12, AP4B1, CEP290, ATP2C1, CLUH, ELL2, SLC9D1, MCM9, CLK1, DRC12, LSM8, NBR1, RHEB, ALG8, EIF2A, NEDD4L, BUD23, WDR48, PSMB1, CYTH2, TRAPPC11, HELZ, IFT27, RLIG1, TMEM107, DTX2, RNGTT, KXD1, LYRM7, CYP39A1, ARL6IP5, YEATS2, SGK3, NUDT21, PSAP, STRN3, ANAPC7, NUP58, CAMLG, EXT2, ARHGAP17, RAP1GDS1, SLC25A6, CEP295, ZNF226, AURKB, TENT2, SECISBP2L, HMBOX1, STK17A, KLHL32, RAB23, ARHGAP29, RAB3GAP1, PNPLA8, SCEL, RESF1, STT3B, CCDC18, MRPL55, EIF2B2, DERPC, PIKFYVE, ELOVL7, EPHA4, DIPK1A, DENND10, EIF5A2, HENMT1, RABL3, UBE2Q2, DHODH, CCNH, RRP15, EIF3G, CCPG1, AFTPH, LTN1, TADA1, GGPS1, USPL1, XPA, FBXO8, MCTS1, POC5, SSX2IP, KIFBP, CNOT2, MFSD8, GUF1, ASPM, CROT, SAFB, APTX, ORC6, CCDC38, CUL4B, HRG, RPL21, PPP4R3A, RMND5A, SLC35A5, NR2C1, PBDC1, SLC25A15, CUTC, TRIP12, PIGX, MRE11, SON, NDUFA2, CLPP, MANEA, GFPT2, WDR3, RNF138, CDK1, DPCD, COPE, WDR54, MYL6B, PPP1R13B, NFIC, ACTR1B, RORA, KIF27, ZNHIT6, NCAPG, EXOSC10, HNRNPD, NIPA2, CEPT1, PALM2AKAP2, RBM44, TOP2A, RAB18, UNC119, VBP1, ROS1, PPP4R3B, TAF1D, ATP13A3, ZCCHC10, KIAA0232, DLST, XKRX, AKR1A1, DKC1, SETD5, LASP1, SPA17, MFN1, FSD1L, ATP6V1B2, YTHDF3, SENP7, CAPZA1, FBXW11, IVNS1ABP, KRTCAP3, GPBP1, TM2D1, RNF216, TYK2, CAST, EIF4A1, TMEM225B, TMEM120B, NLN, MIER1, GGH, TMEM126B, CCL25, NHP2, NDUFS2, TPM2, PTPRA, NUP98, COPS3, CCAR1, KDM7A, CKS1B, SLC26A6, SLX4, PPP2R1B, ADISSP, CYP20A1, TSPAN17, PSMD11, TNIK, LRRC34, SH3BGRL3, MAD2L1, AASDH, PRCP, DYNC1I2, CCDC66, ERCC6, CCNG1, TXNDC16, RCOR3, GTF2A1L, SLC38A2, POLR2E, HAT1, ABHD12B, SYPL1, MLF2, PANK3, TAF1B, TSR1, FHIP2A, NAP1L4, HEBP2, DCAF17, CRELD2, CERT1, SYNCRIP, TIMM50, SLC4A7, IL17RB, ALG13, SYS1, ELP5, TTC33, MPHOSPH8, CCDC28A, DENND1B, PSMD12, SENP6, PYROXD1, CEP43, TTC1, PPFIBP1, PPP4C, SAAL1, ELAVL2, IREB2, ACTR8, SRP19, WAPL, C6orf89, EIF4A3, NUP50, NFATC3, IGFLR1, CTTN, ANLN, NXT2, ARL14EP, PTAR1, SLC7A6OS, CXorf58, USP16, GTF2H1, ADGRG7, YLPM1, VKORC1L1, WSB1, SECISBP2, FRMD4B, TRAPPC1, CDC27, ARRDC2, RINT1, GNPNAT1, ZMYM1, TAF1A, SEPHS1, TAX1BP3, ICE2, CKAP2, PSMA3, PSMD1, PPP6R3, CDC45, CENPQ, SFSWAP, NFRKB, TRAPPC13, HSPH1, ELAVL4, ATG4C, MAT2B, YBX2, MPDU1, EEA1, ACACA, PORCN, COMMD3, SPAG9, GTF2A2, STK35, RACGAP1, MRPS18A, KIAA0319L, PDLIM7, EIF3I, SLC35B3, CSNK1G1, ZCWPW1, LSG1, PSMB3, WDFY3, TDRD10, PPM1N, NPTX2, CENPH, SENP1, SLC25A33, PSMD8, GADD45B, DHX15, CLHC1, MFSD11, YIPF4, IQCB1, NPTN, NOA1, RPLP1, PPP1R12A, DCAF13, ANAPC16, SNRPA1, GNPDA2, HSCB, SLC12A2, ANKRD40CL, CSNK2A2, MCF2, ZNF106, WRAP53, GMNN, ILF2, RIT1, LAS1L, MPZL3, MTRF1L, RXYLT1, DDI2, DCAF6, ZNF507, HAUS2, ATAD2B, IFT25, STX12, CYB5R4, TCF12, NUMB, SLC25A27, ZNF596, BLM, SFT2D2, KAT6B, COPS4, FAM20B, POLR2G, PLCB4, BRDT, KITLG, LARP4, SNX29, TMEM192, CSTF3, UBXN7, USP47, SMARCAD1, SGTB, RMDN1, SLC6A5, PTPN1, RAD51C, TEX30, MYNN, UROD, MRPL39, ARHGAP12, NUCB2, UTP11, TTC12, MAT2A, PMPCB, UBE2V1, WDR19, MTF2, TRAPPC4, DPAGT1, CFAP57, DRC11, PARP11, ERGIC2, WRN, CDADC1, EFCAB11, MICAL2, HIF1A, NCAPG2, FAM114A2, LANCL1, NUP54, AKAP4, RAF1, ERCC8, DARS1, HIPK1, NPAT, TANC1, CCDC61, RHEBL1, NLRP14, FAR1, BBX, FUCA1, ZDHHC17, FAM50A, CNOT8, PRPF38A, TIMM13, NCOA3, SGO1, PAN3, CFAP126, SESTD1, NSD3, SLC39A10, ATP8A1, SNRPB2, EXOSC3, TOE1, PSRC1, WDR83, RBMS1, GOLGA5, CDK5RAP1, DDX1, LCA5, SLC30A9, GRPEL1, AK6, EYA1, PPP2R2A, UBXN1, IRF8, CEP70, DDX5, FOXR1, ERBIN, TMEM41B, KIF11, CENPE, UBN1, FKBP6, ST7L, JMJD1C, ALKBH3, ZNF207, SHD, CWC27, DEGS1, HMGCR, PELI1, WDR59, BPTF, PABPC1, TLK2, UBE2J2, SNX14, TRAF3IP2, MTERF1, HDIP1, NOPCHAP1, GDE1, TXNDC17, ZBTB10, NBN, CCNDBP1, TCF7L2, HMGXB3, PARVB, DZIP1, YME1L1, VEZF1, CAMK1, CENATAC, ACD, POLG2, PMPCA, VANGL1, CENPL, CENPU, USP1, DDIAS, EP300, SCGN, LRRC40, PRDX4, WDR47, CPSF3, FYN, IST1, MIA3, CEP152, EXOSC9, ADAM9, CLK4, TRIM33, ABI3BP, RTRAF, DNAH11, GABPA, CEP78, YIPF3, MGST2, DCUN1D4, CAPRIN2, DNM1L, HPS5, DLD, UBE2U, PSMA4, LRRC49, PNISR, SGO2, HSPBAP1, LXN, CARMIL2, UBE3A, FNBP1L, FBXO25, GEMIN2, YAF2, TAF4B, TUBGCP5, RBBP5, AHCTF1, LMAN2L, PIK3C2A, MSMO1, PSMD6, XPO1, MRPL45, DCLK2, UTP23, CNTROB, CLDND1, PREB, MRPL32, SLTM, FBXO38, WDR45B, ATIC, RIF1, MPHOSPH9, EIF4ENIF1, GCC2, UBN2, ACAT1, YIF1A, PTCD3, DTNA, MROH2A, NUP35, ATM, PSMA5, ZDHHC4, DNTTIP1, PLPP1, CCT6B, PHTF2, FAM117B, SAR1A, TMEM128, DDX20, UFC1, KIF23, ANGEL2, ANO4, NDC80, MIS18A, PPM1G, ATL2, TFB2M, SEC23IP, PFDN1, U2SURP, POLR1C, PCBP2, MINDY3, C1orf50, SRSF7, TCP1, ADH5, TRMT11, C18orf63, C18orf21, CIP2A, DEK, CHD6, YTHDF2, GALT, DAZAP2, DRAP1, KIF15, SCNM1, ZMYM6, NEK2, ZFP82, RAD51AP1, AGBL2, PRMT3, RNF181, NDUFS7, FIS1, DDX39B, RDM1, ATP5PB, PATL2, ASB11, MED6, PIK3CD, NAA20, RER1, ELMOD2, APEX2, ARFRP1, PPWD1, CKAP2L, RBM48, HDAC2, CCDC91, RNASEH2A, LIAS, TRAPPC8, IFT81, RUFY1, MLLT10, TSPAN5, GGNBP2, LTO1, STK31, POLQ, HERC4, TMTC3, NDUFA13, IK, RIC3, RBM8A, CFAP300, DERL2, RGL1, PUS7L, SPDYA, MPZL1, PHF20, IQCM, EPAS1, DSN1, EMSY, CCS, ADAT2, NRAS, SMNDC1, HSF2, KALRN, FBXL20, FAM177A1, CCDC15, THOC1, SCG3, DCUN1D5, BRCA1, IFT46, ZC3H11D, GLA, NUP133, ACBD5, SAMD8, DRG1, CKB, BCL2L11, EAPP, FAM204A, ABHD11, CNBD2, CYC1, DYNC1LI1, CNN3, ASF1A, GINS4, VPS13A, TFB1M, APH1B, ISCA2, AUNIP, SORBS1, ACTR6, ZNF143, SENP2, LUC7L, BDP1, BIRC2, UBE2K, EEF1AKMT2, TOR2A, SHISA5, MRPL28, TDRD7, CCDC174, MTA3, PIGH, PTBP3, LSM5, DLG5, MALSU1, C1orf35, RPF2, ILF3, YWHAG, DDX50, MTMR12, POLR2H, SF3B1, ARID1B, BBS4, ZNF346, SMC6, WDR13, COPS5, ITCH, PDCL3, DLG1, NCAPD3, TUFM, OARD1, CCNE1, DDHD1, MMACHC, CCNA2, CDK7, EYA3, LRIF1, HNRNPM, EIF5B, CLK2, MRPL21, RNF25, BCAP31, CEP44, SFXN4, CEP57L1, USP34, MCPH1, PRMT5, TFAP2C, JKAMP, PACRGL, LETM2, SUSD6, NDUFA12, PTBP2, TAPT1, CEP63, UCK2, UNC50, PUF60, LBR, AQR, MLF1, GNPTG, WDR20, DNAJC10, TRRAP, CCNJ, KCTD5, DNAAF10, EIF4G2, ZFYVE16, OGA, PINX1, SLC10A7, REDIC1, RPS3A, RAI14, MYL4, C18orf54, MORC3, CDC7, UTP25, METTL5, NSUN3, WDR45, CRIPT, NID2, CSTF1, OSBPL8, SARS1, GPCPD1, SLC20A1, SPMIP4, BAIAP2L1, PIH1D2, APRT, SLC25A17, THOC7, RNF10, RHOA, CPSF6, ADRM1, HBS1L, ETNK1, UGGT2, INO80C, PIGU, ADM, LIN54, TSLIG2, STXBP6, RRM1, INTS10, DNPH1, TRMT61B, CLK3, EXOSC7, MBNL3, SLC35A2, CENPK, UHMK1, SUZ12, GAB1, KRR1, MORF4L1, HSD17B10, ECT2, CDKL2, BAZ1A, MTCH2, ACTR2, HORMAD2, UBE2V2, TYW3, RBMS2, SPINT2, ARL13B, DNAJC15, HSD17B8, KIF18A, ERAL1, EPS15, MRPS18B, EIF1AD, PRKAG1, EDRF1, CASD1, YJEFN3, MOB1A, LMO7, KPNA5, STOML2, SNAI1, ZNF471, DDX4, IFT80, POLR3E, TEX9, FXR1, ARL5B, SERBP1, TMTC4, THG1L, CBX5, USE1, ACTN1, PCMT1, KDM5C, FEZ2, FGD6, CUL5, ARID5B, BMPR1B, NDUFB9, SMG7, UBTF, PLRG1, EML4, ARFGAP3, CCT8, PCM1, WARS2, GPLD1, RUFY3, NIT2, MAPKAP1, SF3B6, DENR, RB1CC1, AP3S1, RNF17, CSNK1G3, NUP153, AGPS, ARV1, USP7, DCP1A, COQ3, C1GALT1, NAE1, SAP30BP, PPIG, HEATR1, RANBP2, TMEM14A, RPP30, COPS6, RNF4, HBP1, PPHLN1, PKM, TSLIG3C, NOB1, ACSL1, TUBE1, SRP54, PDCD4, SLK, HNRNPK, STRC, GNPTAB, ATPAF2, RCN2, RC3H1, CNOT7, TMEM9B, REXO2, DBF4, LAMTOR3, RAB1A, PRP4K, HYCC1, SRPK2, TXNL4A, B4GALT4, ETHE1, PSMA6, AZIN1, ZNF292, KIF3A, DMTF1, AADACL3, PSMG2, TXNL1, TXNDC15, PPP2R5C, SPPL2A, BCL2L12, ECT2L, ACTL6A, FYRD1, ABCC2, SDHC, SLC12A6, SMC2, API5, NOL11, LAPTM4A, TRNAU1AP, PLEKHB2, TBC1D15, MRPS23, OCIAD1, FBXO22, SCCPDH, SMARCB1, RNMT, DDX59, SLC44A3, KCTD20, AP5M1, GHITM, PTBP1, PSMC2, CPEB4, CBX3, MTMR2, MIS18BP1, CLIC1, SCAMP3, CEP20, SLMAP, MECOM, UBE2G2, NABP1, RNF44, NDUFAF7, VAMP7, TIMM22, ZDHHC13, NAT9, TBC1D23, AKAP11, DUSP11, SNF8, BZW1, MAEA, MOCS2, RBM10, TOGARAM1, LHX8, MARCHF7, PRKAA1, AASDHPPT, GNL2, PYROXD2, SLF1, UBAP2L, CSNK1D, GARIN1B, SCYL2, PTK2, RDH10, STIM1, POLR1F, ESCO1, NDC1, PPIP5K2, KANSL2, ZBTB41, FBXW2, SETX, SRP9, HROB, MYH15, RALGPS2, EIF6, BACH1, PSPC1, TECR, FKBP5, IGFBP6, KIAA0586, TOP2B, PDK2, ATAD2, DCP2, OSGEPL1, EMC4, MRPL11, ZFYVE1, REC114, TNFAIP6, SLC35B1, PRPF39, SEPTIN7, SDHD, CPNE3, G2E3, SP2, AIMP2, DDX55, ZCCHC4, TARBP2, PSMD5, POU2F1, EIF1AX, ALX1, ACTR10, TEX14, PNO1, PLEKHM2, ABHD10, CDPF1, FRY, DCTPP1, TASOR, MDH2, FGFR1OP2, RPS4X, CENPC, YPEL2, TUB, LRRC31, PSMA8, FBXO5, PPP1CC, HSPA14, DHRS12, H2AZ2, CEP162, SYNJ2BP, SMC4, NARF, CCDC90B, TMEM59, PPA2, BMS1, KIF2A, POLB, YY1, ACAP2, CAND1, IMPDH2, STX18, NAA35, KCP, MCOLN2, SEH1L, DICER1, TRAPPC9, ASH2L, FAM184A, YRDC, UBQLN1, SLC7A3, DCTN4, UBAP1, MKLN1, EED, DCAF7, NDUFA8, AP2M1, CABCOCO1, CHTOP, NHLRC3, CHCHD5, ZNF410, UTP18, NEIL3, PAK1IP1, SLC35A3, ETFB, LCLAT1, G3BP1, SLC35D1, ATXN2, ABI1, NPL, GPN3, CALU, SLF2, EIF3E, TGDS, LSM14A, CFAP96, PSMB2, SLBP, DPM2, STRIP2, APMAP, UPF2, MED1, CPNE1, PARP12, TCERG1, ZWILCH, MAP2, GPATCH4, RTCA, SNX16, ESYT1, MED30, THAP6, SPNS3, CMTM7, C2orf80, LGALS1, OMA1, NDUFS4, STYX, TUT7, GSTM3, AGPAT5, UBA1, TOM1L1, ZDHHC6, CEBPZ, CDC5L, SLC34A2, PSMB9, NSUN4, CDH7, ZNFX1, EIF4A2, METTL14, CD164, CS, CSNK1A1, ART3, ABHD5, FAM161B, PSMG1, DTYMK, NUP155, POLR3C, MYDGF, ACADSB, TRIM24, CAAP1, CAMK2G, ATP23, MMADHC, KYAT3, PAXBP1, TM2D3, TATDN1, SPTAN1, RUVBL1, DCTN3, NUFIP1, STEEP1, CNOT1, METTL25, NRG1, PBX3, SCFD1, G3BP2, NAMPT, RICTOR, NIN, GINM1, TMBIM6, RBPJ, MEIS2, FASTKD4, GAS2L3, DDX52, TUBD1, SLC17A6, MTFR2, CD47, PTPN2, TAX1BP1, ARFGAP1, LAMP2, RAP1B, ALMS1, HSDL2, RPUSD3, BNC2, TRMT6, FAM13C, GLS2, ATP11B, RAD51, CD200, MRS2, PDS5B, NCOA6, TMEM168, TMEM65, RPF1, TMEM237, CSPP1, TRNT1, SNX6, MICOS10, SPATA24, PSMA7, PRPF19, CENPS, SETDB2, TERB1, CCNE2, CMTM6, COPS8, UVRAG, SOAT1, RAD17, CHRNA5, H1-8, MEAF6, BTRC, POLR1H, NOL10, PPP6C, PPP1R36, EPSTI1, EPB41L4A, POT1, NOP58, DDX49, MAP1LC3A, ZFC3H1, VEZT, DDX46, DDHD2, SUCO, GLMN, ANK3, CEP57, N4BP2, PSMB4, TAC1, NMRAL1, RLF, C2CD5, GTF2H3, CCNK, CINP, TEX264, RMP64, PDE8A, RSPRY1, CDC25C, DDX6, SBNO1, HSD17B11, SHPRH, SDR16C5, ARHGEF39, TOPBP1, ABCE1, SAFB2, DBR1, TMCO1, F2, ADI1, CTNNAL1, UBLCP1, SNAPC3, PAX6, ZYG11A, PRIMPOL, ERCC4, PFDN6, EXOSC8, NIT1, KIF20B, NAPEPLD, LRR1, ZPBP, HAX1, MEIS1, ERI1, USP14, PTDSS1, LATS1, CEP128, TOMM22, TNFSF12, BRD8, TPST1, RMND1

Column: 13578_2022_743_MOESM3_ESM.xlsx-RI-geneSymbol
Genes (21): ABHD11, ADD3, ZNF532, SKAP2, RIF1, RNPC3, MYSM1, ZNF470, KLF4, RAB3GAP1, USP54, ATRX, GAB3, WASF1, ACTB, ACTL6A, EIF5A2, LANCL1, NET1, ADCYAP1, YBX3

Column: 13578_2022_743_MOESM3_ESM.xlsx-MXE-geneSymbol
Genes (593): CDADC1, TXNDC9, WDR59, FBXO25, CNOT8, SAFB, HDAC2, SMC2, KBTBD8, HSP90AA1, PSMB1, CENPF, DLG1, ATOSA, GTPBP4, SCG3, RHEBL1, KIF20B, CNN3, CENPE, CLNS1A, ATG4C, PSPC1, ATL2, TENT2, PTPN2, RNF114, DIAPH3, CSPP1, SKP1, WTAP, RAB18, RAP1B, CCT8, YIPF4, MBD1, ZC3H12C, DDIAS, SLC30A6, RFC1, WDR53, NTHL1, ORC6, RAD23B, BZW1, WDR3, SPC25, NDUFB6, ANKRD10, MOCS2, RPP30, SAR1A, PLPP1, RBBP7, PIGU, CENPU, SERINC5, SERINC1, PDCD4, HORMAD2, GPATCH2L, NSUN7, STAM2, CDK7, DYNC1I2, NOA1, RDH10, BTRC, USP14, WDR74, FBXL5, HPF1, ORC3, HIF1A, ARL14EP, SLC35A5, ATP2B1, RALY, RPLP1, EIF3I, ENY2, CEP20, BBS2, TIMM50, PHYH, PNO1, UBR2, PRMT3, NKTR, MAN2A1, SLC7A8, MINDY3, USP7, MAP1LC3A, CEP350, ERI1, PIH1D1, PMPCB, CCNDBP1, CALU, PRPF19, MRPS22, MAT2B, FXR1, RABL3, TMBIM6, SLC2A3, CYP20A1, JARID2, OGA, HDIP1, MRPL39, RAB5B, RBPJ, ZC2HC1A, MIOS, MTHFSD, UVRAG, TMEM50B, LSM3, EYA1, G3BP1, USP1, CYB561A3, ANLN, TAF1D, EZH2, CPED1, ZP2, SNX16, ALKBH1, NOC3L, EFCAB11, ABCD3, TSPAN17, LUC7L3, RHEB, DENND4A, SUZ12, CASP8AP2, FAM169A, ST7L, JKAMP, ACSL3, TMCO1, POLR1F, DIMT1, NDFIP2, GTPBP10, HYPK, MLH1, DBI, NOL11, SON, WRN, BIRC3, RRP15, TTC1, RBM39, SMU1, PCF11, HYCC1, MFSD8, ARID2, CNOT7, CCDC15, NUP54, OGFOD1, LGMN, NASP, KANSL2, RPLP2, CDC123, ATP11B, TOM1L1, WSB1, PCNX4, TTC27, FAM177A1, RCHY1, NLRP14, PXK, TRNT1, OAS1, EIF3L, MRPL27, EIF3A, PUM1, KTN1, MTRF1L, GHITM, RPF2, POC1A, OARD1, WAC, LARP1B, KIFBP, TOMM70, LUC7L, RPS20, EMC4, MTAP, NLN, LAPTM4A, NRAS, CNOT2, AKAP11, VEZT, DLST, CSNK1G1, HNRNPD, ENTHD1, COPG2, TJP1, RBBP8, MIS18BP1, TOR1AIP2, PFDN1, TPM3, PPP6R3, GPBP1, EXOSC8, CRLF3, ZPBP, TBC1D7, AGBL2, ABI1, CFAP20, DPAGT1, SUDS3, RALGPS2, RAP1GDS1, AZIN1, CNEP1R1, SLF1, TEX12, ATG5, STK3, PAX6, TRDMT1, EIF5, NAA20, ACTR6, REEP5, ANKMY2, KIF27, ATF1, SLC12A6, HAT1, PIK3C3, CCNH, RNF20, PUM3, METTL6, GRPEL1, RUVBL1, PPWD1, SYT14, RPL36A, AKTIP, DDX5, PSMC2, BPTF, LRRC34, LPIN2, CLIC4, SLC25A33, IPO5, DHRS12, SMC4, SAMD8, GLO1, CEP128, DRAM2, PPP1R13B, TCP1, CEP70, CENPH, EXOSC10, IGF2BP3, AASDH, MTFR2, GIGYF2, NOPCHAP1, CDC42BPA, TEFM, C18orf54, BBX, APH1B, MYNN, TM2D1, GOSR1, ABCA5, DCAF6, TMEM150A, HK2, ICE2, CDC5L, ZNHIT6, DNAJC7, KRR1, ACAT1, MED10, TPX2, RANBP1, WNK1, LAMTOR3, POLR2G, KERA, TUT7, PPIP5K2, NUMB, CENPK, PSMD7, FAR1, UBE2E3, TUBE1, TFB2M, RPL21, RNF130, SRP54, TUBGCP3, RNF122, PEX5L, NSRP1, TIAL1, ORC5, RFK, DCTN2, GOLGA7, ACSL1, TFAP2D, MEIS1, CPSF6, PRPF38A, SLC12A2, TXNDC17, GM2A, ATF2, RAE1, CTNNAL1, CREB5, GMNN, TCERG1, MRPL45, DRC12, COASY, ATF7IP2, DEUP1, FBXO22, EIF5B, TYW3, CDC7, NDC80, SRSF5, EED, SFPQ, C1D, EIF4A3, RNF138, FBXL18, EMG1, RACGAP1, TAF1A, NPAT, PPHLN1, EIF5A2, NAA16, ST6GALNAC4, RFC4, CLOCK, CDKAL1, LYRM7, C9orf85, GABPA, BAIAP2, MPHOSPH6, SEPTIN11, DBF4, MND1, CCNT1, COPS2, MAP3K21, DTNBP1, ZNF106, COPE, GCC2, MTA3, VPS35L, PSMA3, RABGGTB, KPNA7, H2AZ2, OPTN, RANBP3, CCDC174, EXOSC9, QPCTL, ERGIC3, MIA3, TMEM59, FBXW7, NUDT21, IQCB1, TBC1D32, SETDB2, DNM1L, CENATAC, SH3GLB1, ZFAND5, NSUN3, PSMG1, CD164, INTS6, SLC25A6, DCUN1D4, SREK1IP1, LCMT1, CPS1, PHF20, USP42, PPEF1, ZNF410, B3GALNT2, NUP98, PSMA6, COPS4, PRMT1, UBE4B, CCDC14, TMEM14C, DTL, UBE2V2, RABGAP1, NDUFS7, PPP6C, PIAS1, MLF1, ARHGAP12, POLR1C, UBE2B, LBR, XRN1, NEK7, RPS16, SSR1, DAZAP2, USP16, ZNF407, CS, MARCHF7, SRPK2, TRMT6, MICAL2, RSRC2, CCDC88A, SBNO1, CKAP2, NUDCD1, TTLL4, G2E3, CSE1L, U2SURP, BNC2, C1orf35, ERGIC2, BUD23, DNTTIP2, DUSP11, NAA35, VAMP7, CBX5, LMAN1, TBC1D4, PSMD11, NPL, TM2D3, VRK1, TLCD4, KIF18A, NAA50, SOAT1, CLIP1, PEX1, HSCB, SRSF11, PCSK1, PSME2, RNF169, PYROXD1, REXO2, TPH1, UTP11, GNAI3, TATDN1, UBAP1, DDX47, SYNCRIP, DARS1, IFT80, ATIC, ZCCHC8, THG1L, GPATCH4, FNBP1L, RCC2, EIF4G1, SLBP, ATP13A3, GSTM3, PTAR1, RAB1A, TEX9, ATP8A1, EIF3E, DNAJC15, HSD17B10, CDC25C, BCAP29, MIX23, WASL, GPCPD1, HBS1L, HUNK, YIF1A, NFIC, PCM1, LYAR, BET1, SNRNP40, PCNA, CASD1, YTHDF3, ACTL6A, AKR1B1, STT3B, XPR1, MAPK14, SOBP, GALT, DPH7, RDM1, CA5B, ASDURF, SF3B6, UBE2Q2, NPM2, ZDHHC13, ARAP2, PTPN1, EAPP, SLC35B3, RPP21, TSLIG1, CEP57, POP4, UBE2E1, SNRPB2, DENR, RPS4X, CPM, MED27, MAD2L2, GEMIN2, HNRNPM, IFT74, STRN3, SLC25A38, ARID5B, DLD, TOPBP1, GIPC2, ASPM, ZWILCH, ERCC8, GUF1, ATP5PB, CWC25, NIPBL, CBX3, SPAG4, SNRNP25, PPP1R36, UBN2, AGPAT5, UBE2D3, HIKESHI, MAEA, PBDC1, LHX8, C21orf91, PSMA4, SMC3

Column: 13578_2022_743_MOESM3_ESM.xlsx-A3SS-geneSymbol
Genes (21): CCDC61, NEO1, TTC14, DTX2, CDKAL1, PTBP2, SFR1, RBM44, DGKZ, TRRAP, SRBD1, NCOA3, ELF2, SRI, ELAVL2, AREL1, EPN2, GSE1, TENT4B, CLINT1, DCUN1D4

Column: 13578_2022_743_MOESM3_ESM.xlsx-A5SS-geneSymbol
Genes (18): ENTPD5, HCCS, UTP25, CCNH, ABHD11, NUP98, AOPEP, SPAG9, MAP4K4, ACTL6A, POC5, SETDB1, IKZF2, BCL2L11, ZNF207, PCF11, TJP1, SMARCE1
